Paper: PMC6892852
Gene lists read by software from the paper's tables and supplementary files (Rummagene). Names were converted to human gene symbols, whatever the organism studied; row order is not kept.

Column: 41419_2019_2144_MOESM16_ESM.xlsx-Cell_list-Unnamed_1
Caption: proteomics, which were mapped to 211 S-nitrosylated proteins (Fig. 2b, c; Supplemental Tables S2, **S6**)  Supplemental Table S6
Genes (188): ACOT7, ACTN4, ADH5, AKAP12, ALDH1A3, ALDOA, ANP32B, ANXA11, ANXA4, APEH, ARPC1B, ARRB1, BAG3, BLVRB, BOLA2, CAP1, CAPN2, CAPNS1, CAPZB, CAST, CBR1, CBS, CBX3, CCT3, CCT4, CCT5, CDC42, CFL1, CIAPIN1, CLIC1, CLTA, CLTC, CNBP, CORO1C, COTL1, CPNE1, CRABP2, CRIP2, CSE1L, CTPS1, CTTN, CZIB, DCTD, DCTPP1, DDX3X, DENR, DLGAP4, DNAJA1, DNPEP, DPYSL2, DSTN, DUT, EEF2, EIF3G, EPRS1, ESD, FABP5, FASN, FHL1, FKBP4, FLNA, FLNB, FSCN1, FUBP1, G6PD, GAPDH, GDI2, GLOD4, GMPR2, GMPS, GRHPR, GSTP1, HDLBP, HNRNPDL, HNRNPU, HPRT1, HSPA4, HSPA4L, HSPA8, HSPH1, HUWE1, IQGAP1, KARS1, KIF1A, LDHB, LGALS1, LRRFIP1, LTA4H, LUC7L2, MAP1B, MAP4, MAPRE1, MAT2A, MCM3, MCM5, MCTS1, MDH1, MEMO1, MT2A, MYH9, NAA10, NAP1L1, NAPRT, NUDCD1, NUDCD2, NUP160, OGFR, PARK7, PCNA, PFAS, PFKP, PFN1, PGAM1, PGK1, PHGDH, PITHD1, PKM, PLEC, PLIN3, PNPO, PPIA, PPM1G, PPME1, PSME2, PTGES3, PXN, RAN, RAP1GDS1, RIOK1, RNH1, RNPEP, RPL12, RPL14, RPL17, RPL18, RPL18A, RPL37, RPL4, RPS11, RPS16, RPS27A, RPS28, RPS3, RPSA, RTCB, RUVBL2, SCRN1, SEC13, SF1, SFN, SH3PXD2B, SKP1, SND1, SOD1, SRSF1, SSU72, STAT3, STIP1, STUB1, SUGT1, SYNCRIP, TARS1, TBC1D22A, TBCB, TCP1, TGM2, TK1, TLN1, TPI1, TPM2, TPM3, TPT1, TSN, TWF2, TXLNA, UBA1, UBA52, UBE2L3, UBE2V2, UBFD1, UPP1, VARS1, VASP, VIM, VPS26B, WDR1, YWHAQ, YWHAZ

Column: 41419_2019_2144_MOESM18_ESM.xlsx-Sheet1-Unnamed_19
Caption: S6 and S7. Peptides with ambiguous modification site assignments were listed in Supplemental Table **S8**  Supplemental Table S8
Genes (9): ACTN4, CNBP, FHL1, FSCN1, GAPDH, HSPA4, PKM, RPL34, TGM2

Column: 41419_2019_2144_MOESM14_ESM.xlsx-Sheet1-Unnamed_19
Caption: unique S-nitrosylated peptides in cancerous and adjacent tissues, respectively (Fig. 1b, c; Supplemental Tables S2–**S4**)  Supplemental Table S4
Genes (350): A2M, ABRAXAS2, ACAA2, ACOT7, ACTN1, ACTR2, ADAM32, ADCY10, ADK, AHNAK, AIMP2, AIP, AKAP12, AKR1A1, AKR1B1, ALB, ALDH9A1, ALDOA, ANP32B, ANTXRL, ANXA1, ANXA6, AP1B1, AP2B1, APEX1, ARRB1, ASB6, ATP6V1G1, ATR, BCAT1, BCORL1, BRCA1, CAP1, CAPN2, CAPZB, CASP1, CBR1, CBR3, CCT4, CCT5, CCT6A, CDC42, CELF2, CEP126, CFL1, CHCHD5, CHD9, CHMP1B, CILP2, CLCA1, CLIC1, CLTC, CNBP, CNTRL, COL28A1, CORO1A, CORO1C, COTL1, CPNE1, CPNE3, CPNE4, CPSF3, CRIP1, CS, CSRP1, CSRP2, CTDSPL2, CTSB, CYFIP1, DARS1, DAZAP1, DCTD, DDX39B, DEFB105A, DHX9, DIP2C, DLG2, DMXL2, DOCK11, DSTN, DUT, DYNLT3, EEA1, EEF2, EIF2B4, EIF2S3, EML4, ENO1, EPRS1, ESD, ETF1, ETHE1, FABP5, FAM120A, FANCI, FBLIM1, FERMT2, FERMT3, FHL1, FKBP4, FLCN, FLNA, FLNB, FSCN1, FSD1, FUBP1, GAPDH, GART, GATM, GBE1, GBP2, GDI2, GFPT1, GLB1, GMFG, GMPPB, GNAO1, GNMT, GPSM1, GRB2, GSTM3, GSTP1, GZF1, HAAO, HIVEP3, HLA-A, HMGB1, HMGB2, HNMT, HNRNPA1, HNRNPA3, HNRNPAB, HNRNPD, HNRNPDL, HNRNPH1, HNRNPK, HNRNPL, HNRNPM, HNRNPUL2, HPRT1, HSP90B1, HSPH1, HUWE1, IDH1, IDH2, IDH3A, IFI16, IL18, ILK, IQGAP1, IST1, KHSRP, KIF18B, KIF5B, KIRREL3, KLF11, KRT7, KTN1, LAP3, LCE3A, LCN2, LCP1, LCP2, LENG9, LGALS1, LGALS12, LMX1A, LPP, LRBA, LRRK2, LTA4H, LTBP2, LYPLA2, MACROH2A1, MDH1, MIF, MYH10, MYH11, MYH9, MYL6, MYLK, NAA15, NAGK, NAMPT, NAT16, NCBP1, NLRP8, NUCLEOLIN, NUMA1, ODF2L, PACSIN2, PARK7, PATL2, PCBP1, PCNA, PDGFRA, PDIA3, PDZRN4, PEA15, PGAM1, PGD, PGK1, PGM2, PHGDH, PHPT1, PKM, PLS3, PNLIP, PNPO, POLR1B, POLR2B, PPA1, PPIA, PPP2R3A, PPP6C, PRAMEF17, PRDX1, PRDX6, PRKAR1A, PRKAR2A, PRKDC, PRKRA, PSMA6, PSMB10, PSMC3, PTGES3, PTPN11, PTPN6, RAB14, RAB3GAP1, RAC1, RAC2, RAD50, RAF1, RAN, RB1, RBM12B, RCC2, REG1B, RERE, RGS16, RHOC, RNH1, RO60, ROCK2, RPE, RPL11, RPL12, RPL14, RPL18, RPL18A, RPL23, RPL28, RPL3, RPL32, RPRD1B, RPS11, RPS12, RPS16, RPS17, RPS2, RPS3, RPS5, RPSA, RRBP1, RUVBL2, S100A8, S100A9, SAMHD1, SCRN1, SCUBE1, SEC13, SEMA4C, SF1, SFN, SHPRH, SKP1, SLC18A2, SLC34A2, SLX4, SND1, SNX13, SNX6, SOD1, SPRED1, SPTAN1, SPTBN1, SREBF2, SRP9, SRSF1, SRSF3, STAT1, STAT3, STIP1, STRAP, STX7, SUCLA2, TAF2, TAGLN, TALDO1, TCP1, TDRD1, TES, TIMP1, TKT, TLN1, TMED2, TMEM132A, TMEM17, TMPRSS3, TPI1, TPM2, TPM3, TPM4, TPMT, TPT1, TTC21B, TTLL12, TTN, TUFM, TWF2, TWSG1, TYMP, UBA1, UBA52, UBA6, USP9X, VCP, VIM, WARS1, WDPCP, WDR1, WDR76, WFDC1, WFDC10A, WFIKKN1, YTHDC2, YWHAG, YWHAQ, ZMYM2, ZNF142, ZNF280A, ZNF319, ZNF425, ZNF44, ZNF536, ZNF580, ZNF652, ZNF891, ZYX

Column: 41419_2019_2144_MOESM15_ESM.xlsx-Sheet1-Unnamed_19
Caption: Tables S3, S4. Peptides with ambiguous modification site assignments were listed in Supplemental Table **S5**  Supplemental Table S5
Genes (44): ADAM32, ADCY10, ALB, ASB6, BRCA1, CHCHD5, CILP2, CRIP1, DLG2, DOCK11, ENO1, FABP5, FBLIM1, FLCN, FLNA, GAPDH, LCE3A, LMX1A, LRRK2, NLRP8, PGD, PGK1, PHPT1, PKM, PPA1, PPP2R3A, REG1B, RNH1, SLC34A2, SLX4, SNX6, TAF2, TDRD1, TES, TIMP1, TKT, TMPRSS3, TWSG1, WFIKKN1, ZNF425, ZNF536, ZNF652, ZNF891, ZYX

Column: 41419_2019_2144_MOESM17_ESM.xlsx-Sheet1-Unnamed_19
Caption: were mapped to 211 S-nitrosylated proteins (Fig. 2b, c; Supplemental Tables S2, S6 and **S7**)  Supplemental Table S7
Genes (180): ACOT7, ACTN4, ACTR2, ADH5, AIMP1, AKAP12, ALDH1A3, ALDOA, ANP32B, ANXA1, ANXA11, ANXA4, ANXA5, APEH, APEX1, ARPC1B, ARRB1, BAG3, BLVRB, BOLA2, CAP1, CAPN2, CAPNS1, CAST, CBR1, CBS, CCT3, CCT4, CCT5, CCT6A, CDC42, CFL1, CLIC1, CLTA, CLTC, CNBP, COTL1, CRABP2, CRIP2, CSE1L, CTPS1, CZIB, DAZAP1, DCTD, DCTPP1, DDAH2, DENR, DPYSL2, DSTN, DUT, EEF2, EIF3A, EIF3D, EIF3G, EPRS1, ESD, ESYT2, FABP5, FASN, FHL1, FKBP4, FLNA, FLNB, FSCN1, FUBP1, G6PD, GAPDH, GDI2, GLOD4, GMPR2, GRHPR, GSTP1, HNRNPDL, HNRNPU, HPRT1, HSPA4, HSPA8, HSPH1, IQGAP1, KARS1, KIF1A, KIF5B, LGALS1, LRRFIP1, LTA4H, MAP1B, MAPRE1, MAT2A, MDH1, MEMO1, MT2A, MYH9, NAP1L1, NAPRT, NPEPPS, NR2C2AP, NUDCD2, OVCA2, PARK7, PCNA, PEPD, PFAS, PFKP, PFN1, PGAM1, PGK1, PGP, PHGDH, PKM, PLEC, PLIN3, PLS3, PPIA, PPME1, PPP6R3, PSMD4, PTGES3, PXN, RAP1GDS1, RIOK1, RNH1, RNPEP, RPL10, RPL11, RPL12, RPL14, RPL17, RPL18, RPL18A, RPL34, RPL37, RPL4, RPS16, RPS28, RPS3, RPS9, RPSA, RTCB, RUVBL2, SCRN1, SEC13, SF1, SGTA, SKP1, SND1, SOD1, SRSF1, SSU72, STAT3, STIP1, STRAP, STUB1, SUGT1, SYNCRIP, TARS1, TBCB, TCP1, TES, TGM2, THOP1, TLN1, TPI1, TPM2, TPM3, TPT1, TSN, TTLL12, TWF2, TXNRD1, UBA1, UBE2V2, UPP1, VARS1, VASP, VIM, VPS26B, WDR1, YWHAQ, YWHAZ, ZYX

Column: 41419_2019_2144_MOESM13_ESM.xlsx-PDAC_and_adjacent_tissue_list-Unnamed_1
Caption: endogenously S-nitrosylated in cancerous and adjacent tissues from PDAC patients (Fig. 1d; Supplemental Tables **S3**)  Supplemental Table S3
Genes (281): ABRAXAS2, ACAA2, ACOT7, ACTR2, ADCY10, ADK, AHNAK, AIMP2, AKAP12, AKR1A1, AKR1B1, ALDH9A1, ANP32B, ANXA1, ANXA6, AP1B1, AP2B1, APEX1, ARRB1, ATP6V1G1, BCAT1, BCORL1, BRCA1, CAP1, CAPN2, CAPZB, CASP1, CBR1, CBR3, CCT4, CCT5, CDC42, CFL1, CHCHD5, CILP2, CLIC1, CLTC, CNBP, CNTRL, CORO1A, CORO1C, COTL1, CPNE1, CPNE3, CPNE4, CRIP1, CS, CSRP1, CSRP2, CTSB, CYFIP1, DARS1, DAZAP1, DCTD, DDX39B, DHX9, DIP2C, DMXL2, DOCK11, DSTN, DUT, DYNLT3, EEA1, EEF2, EIF2B4, EIF2S3, EML4, ENO1, EPRS1, ESD, ETF1, ETHE1, FABP5, FAM120A, FANCI, FERMT2, FERMT3, FHL1, FKBP4, FLNA, FLNB, FSCN1, FSD1, FUBP1, GART, GATM, GBE1, GBP2, GDI2, GLB1, GMFG, GMPPB, GNAO1, GRB2, GSTM3, GSTP1, HAAO, HMGB1, HMGB2, HNMT, HNRNPA1, HNRNPA3, HNRNPAB, HNRNPD, HNRNPDL, HNRNPH1, HNRNPK, HNRNPL, HNRNPM, HNRNPUL2, HPRT1, HSP90B1, HSPH1, HUWE1, IDH1, IDH2, IDH3A, IFI16, IL18, ILK, IQGAP1, IST1, KHSRP, KIF18B, KIF5B, KIRREL3, KLF11, KTN1, LAP3, LCN2, LCP2, LDHB, LGALS1, LGALS12, LMX1A, LPP, LRBA, LRRK2, LTA4H, LYPLA2, MACROH2A1, MDH1, MIF, MYH11, MYH9, MYL6, MYLK, NAA15, NAGK, NAMPT, NUCLEOLIN, NUMA1, PACSIN2, PARK7, PCBP1, PCNA, PDGFRA, PDIA3, PEA15, PGAM1, PGD, PGK1, PGM2, PHGDH, PHPT1, PKM, PLS3, PNLIP, PNPO, POLR1B, POLR2B, PPA1, PPIA, PPP2R3A, PPP6C, PRDX1, PRDX6, PRKAR1A, PRKAR2A, PRKDC, PRKRA, PSMA6, PSMB10, PSMC3, PTGES3, PTPN11, PTPN6, RAB14, RAB3GAP1, RAC1, RAD50, RAF1, RAN, RB1, RCC2, REG1B, RGS16, RNH1, RO60, ROCK2, RPE, RPL11, RPL12, RPL14, RPL18, RPL18A, RPL28, RPL3, RPL32, RPRD1B, RPS11, RPS12, RPS16, RPS17, RPS2, RPS3, RPS5, RPSA, RRBP1, RUVBL2, S100A8, SAMHD1, SCRN1, SCUBE1, SEC13, SEMA4C, SF1, SFN, SHPRH, SKP1, SLC18A2, SLC34A2, SND1, SNX6, SOD1, SPRED1, SPTAN1, SPTBN1, SREBF2, SRP9, SRSF1, STAT1, STAT3, STIP1, STRAP, STX7, SUCLA2, TAGLN, TALDO1, TCP1, TES, TKT, TLN1, TMEM132A, TMEM17, TPI1, TPM3, TPM4, TPMT, TPT1, TTLL12, TTN, TUFM, TWF2, TYMP, UBA1, UBA52, UBA6, USP9X, VCP, WARS1, WDR1, WFDC10A, YWHAG, YWHAQ, ZMYM2, ZNF142, ZNF44, ZNF652, ZNF891, ZYX
